Paper: PMC9500242
Gene lists read by software from the paper's tables and supplementary files (Rummagene). Names were converted to human gene symbols, whatever the organism studied; row order is not kept.

Column: DataSheet_1.docx-4-Unnamed_0
Caption: (27) and CHB (28). The clinical characteristics of the above-mentioned cohort were listed in **Supplementary Tables S1, S2, S3**  Click here for additional data file
Genes (7): CD69 EOMES IL17A IL2 ITGAE TBX21 TOX
